Paper: PMC11719315
Source: Rummagene, which extracts columns of genes from supplementary tables. Genes are given as human symbols even where the study used another organism, and not in the table's order.

Column: cr4c00570.nxml-Table_2-effector
Genes (11): DDB1, DCAF11, RNF4, DCAF16, KEAP1, FBXO22, VHL, DCAF1, SKP1, RNF114, CRBN
